Source: Rummagene, which extracts columns of genes from supplementary tables. Genes are given as human symbols even where the study used another organism, and not in the table's order.

Genes (756): HNRNPA1 MATR3 RPS9 ANXA11 MPI EGFR ANXA1 CLIC1 AP2B1 RPS12 CFL1 RTN4 MBNL2 RUVBL1 MYOF MDH1 RPS3 RANGAP1 RPS3A KPNA2 H1-5 STRAP IARS1 IQGAP2 COX6C PSAT1 FKBP10 EIF6 TXNDC12 LRPPRC UBE2D2 PRDX1 SERPINH1 MOB1A RPLP1 EIF4B SUCLG1 RPL9 RPS6 FUS SNW1 MACF1 RPS26 GDI1 GLO1 RPS7 PPIB WDR1 TOMM70 RPL6 MT1X RPL23A RPL22 SNRPB2 GSPT1 TXNDC17 KPNA1 ZRANB2 RPL23 AARS1 GPI CDK1 G6PD SDHA SGTA SH3BGRL CNDP2 SCP2 SND1 HSPA8 NONO TUBB2B AQR FTH1 SRSF3 MAP1B RPSA UHRF2 CSTB H1-0 NPEPPS HSPD1 RAB1A RAB1B SERPINE1 GLUD1 CD59 PGK1 RPS17 MDH2 CAPG CCT2 MYH9 IDH1 HNRNPM RPL7A CDC37 NUMA1 WARS1 TFG MYH14 CDC42 HADHA GSTM1 ANXA5 CYB5R3 RALY CRTAP YWHAZ PDIA6 STIP1 VAPB ASPH PHF5A RAB5C ITGB1 PLOD2 RPS13 SERBP1 VAPA TUBB4A TUFM KATNAL2 DBNL RPS24 TMED10 HMOX2 SYNCRIP PSMC4 MAP4 TMSB4X HLA-A RPLP0 HM13 TUBB6 VIM PEBP1 ECI1 MTPN RPL28 ATP5MC1 B2M IGF2BP3 PTMS PDGFRB LMAN1 ST13 ATP1B3 ENO1 ELOC TALDO1 PFDN5 BCAP31 SFPQ PGD SLC25A6 LAP3 HSPA4 RAN CCT7 SCRN1 NDUFA12 PSMC2 TRIM28 CAND1 EEF1D HNRNPH3 RPL31 FARSB ATP5PD RPS10 GSTP1 PHF3 UQCRC2 TPT1 ATAD3B TMF1 UCHL1 DPYSL2 RRBP1 EIF5 SNRNP70 YWHAB DHX15 YWHAH APEX1 RHOA CDH2 RPS5 ALYREF RAB10 H2AX RAB7A NPM1 CTSB PDIA3 MANF FABP5 GAPDH TUBB4B RFC4 JPT1 ACIN1 TAF15 HSPA1B TCP1 PCBP2 HNRNPAB MAPK1 HSP90AB1 PSIP1 XRCC6 LIMA1 DDX5 RPL18 GSTO1 ANXA2 ILK NUDT21 MAPRE1 GSN SF3A3 CD44 SAR1A TARS1 KPNA4 HNRNPF MVP PTGES3 GMPS HNRNPU SFN HNRNPD RPL18A CFAP47 HSP90B1 EIF3B UBE2I VDAC2 SUB1 PSMA6 MT-CO2 RBBP4 ALDOC HYOU1 VTA1 ATP1A1 CAPZB ZNF234 SPTBN1 DDC MTHFD1 RPS27A TBCA SPTAN1 SF3B6 YWHAQ EEF1B2 EPRS1 EIF2B2 H1-4 MYL12A PDHB H2AC14 RAB11B PAK2 ATAD3A PSMB3 ARPP19 RPL13A ARHGDIA RDX DIAPH1 RPL7 SMARCC2 GLRX3 CLTC H2AC7 RNH1 DHCR24 EIF2S3 CCT8 EZR LDHB PLEC RPS15 ARPC1B CS PGAM1 BZW1 DEK EIF4E CORO1C PITPNB HINT1 LUC7L2 ACTN4 PSMD3 FLNA ACADVL SEC23A CNN3 ACTR3 SF3B1 TPD52L2 SLC25A3 BIRC5 CAP1 PRDX4 DCTN2 CRIP2 KPNB1 ACAA2 ATP5F1B EIF5A ATIC HSPE1 CALD1 GNG12 TMX1 ACTB TP53 ATP5F1D COPB1 RPL10 TOP2A H4C1 MSN RPL26 ZYX RHOC CYCS RPLP2 PSMD2 PRDX2 PARP1 CLIC4 PKM VCL IMPDH2 PLIN3 ATP5PF TXNDC5 PRDX6 HNRNPA3 FASN RANBP1 NUP62 SNU13 RCN1 HNRNPA2B1 HPRT1 CAPN2 NANS LRRC59 FH CTNNA1 ETFB SUPT16H GANAB LASP1 TGFBI YWHAE PTPN23 NUDT5 ACTR1A SEC13 HSPA9 RSL1D1 OLA1 RPL36A RPS18 CSE1L PSMA7 ELOB NACA PRKDC COX7A2 IPO5 SSBP1 P4HB RPL5 DYNLRB1 PARK7 HNRNPUL1 CEP250 SLC16A3 ANP32B ANXA6 CARHSP1 PCBP3 CCT3 VAMP3 UBAP2L NIFK KHDRBS1 HSP90AA1 FN1 RPL17 HMGB2 PSMD11 PRPS1 PRKAR1A TUBA1C RPL8 PRKCSH RACK1 PRRC1 PITPNA RPS25 EEF2 EIF2S1 GDI2 RARS1 TLN2 DARS1 IMMT PSMD5 SOD2 PDCD4 RPL12 PCNA PCBP1 CNN2 PTBP1 RAC1 RBM39 SRP54 CHORDC1 SRP14 HNRNPH1 SDCBP RPL19 PPP2R1A NAPA S100A10 PLOD1 PFKP TXN PSMA5 COX4I1 SRSF1 S100A13 ACTA1 DNAJC8 H2AZ2 DDX39B UGDH CSRP1 MARCKS DDAH1 AHCY ATP13A1 NASP RPL21 BTF3 RPN1 FXR1 ECHS1 FAU UBE2N GPC1 ERP29 PDIA4 UBE2M MCM3 PSME1 RPL27 ACLY ATP5F1C LGALS1 EIF3A EIF4A1 ALDOA RPS19 PPIF H3C15 SUMO4 EFHD2 TUBA1A FAT1 PRPF19 CSNK2A3 DBN1 EEF1G RPL10A VDAC1 THOC2 G3BP1 HMGN2 RPS16 PHB1 HK1 KIF5B TPI1 PGLS NQO1 RPL3 RPS11 SNX3 TXNRD1 PDLIM1 FTL ANP32A PFDN6 NME2 P4HA1 PAICS TUBA4A EIF1AX CHMP1A HNRNPL HNRNPK ARF4 CCT6A SNRPN SARNP BSG C1QBP HNRNPA0 HP1BP3 UTP20 RPL36 HNRNPR ACO2 GSTM3 HSD17B4 RPL34 TUBA1B RPS20 COX5A AKAP12 MYDGF PTMA DDX21 PPA1 VAT1 STMN1 RPA1 COPB2 PACSIN2 SLC25A5 COX6A1 LAMP1 H1-3 AIMP1 ACSL3 NIBAN2 HMGB1 PSMC6 RPS23 S100A11 PSMB4 SH3BGRL3 RPL29 TFAM ACO1 PHGDH EPS15L1 DNM1L ARPC3 TOP1 CNP PPP2CA COX5B HDGF RPL35 DLST NUDC CBX5 TAGLN2 RPL15 XRCC5 ADH5 SOD1 FDXR FSCN1 HDLBP ECPAS DPYSL3 HNRNPC CANX TKT CALHM5 ATP5F1A CSNK2B CTSD KHSRP SET VN1R5 HAT1 ACTN1 CALR LMNB1 PRDX3 TXNL1 EIF3L SEPTIN7 SSB FLNC TUBB EDF1 RPL4 MCTS1 LSM5 AHNAK COPA GNS ATP5PO ACTR1B TPM3 SRSF7 SQSTM1 TPM4 LGALS3 ARPC2 CKAP4 CHMP5 CDV3 FKBP3 UBA6 HSPB1 PHB2 PA2G4 TM9SF2 HSPA5 RPL11 TMEM106B ATP6V1C1 ALCAM CLTA UQCRB S100A6 UBA1 LMNA FKBP4 ITGB6 CTTN RPL14 RAD23B CALU PEPD DNAJA1 DYNC1H1 YBX1 GNB1 RPL24 COXFA4 RPS29 PSMB1 APMAP UBE2V2 ATP5PB PSMB2 UBA3 CBX3 VCP TNC TAGLN H2BC21 ILF3 PFN2 PRDX5 PCMT1 ACOT7 BROX GOT1 PFDN2 TNPO1 PSMA1 RPS15A PPIA RPS4X ILF2 HSD17B10 ENO2 FLNB MRC2 EIF2S2 ADISSP ETFA DDOST ATMIN TFRC TRAPPC9 HSPA1L DDT TUBB8 EHD1 CALM1 NAP1L1 ACTG1 SHMT2 PSAP XPO1 NUP93 COTL1 PSMG1 H2AC6 LDHA CCT4 RBBP7 CBR1 PABPC1 BASP1 UBE2L3 ERH RPS27L MYL6 CAPZA1 TLN1 ACAT1 EIF4G1 U2AF2 H2BC13 RPS2 PLS3 H1-2 PYGL DDX17 STMN2 ACTR2 PLS1 IQGAP1 ADAR YWHAG PFN1 CFL2 PSMA2 NUTF2 OSTC UFM1 DBI RBMX RPL37 HMGA1 LTA4H SRP9 LARS1 CHD4 SMAD3 EWSR1 YARS1 AKR1A1 HNRNPUL2 LMNB2 PDCD6IP BRF1 DDX3X NUCLEOLIN GNB2 PPP1CB RPS8 CCT5 FDPS SNRPD3
Column: 13402_2022_719_MOESM2_ESM.xlsx-Supplementary_Table_S1-Unnamed_1
Caption: up-regulated and two proteins down-regulated with a five fold cut-off (Fig. 2A, Supplementary Table **S1**)  Supplementary file2 (XLSX 1068 KB)

Genes (405): HLA-A SCAF4 PA2G4 PCIF1 ATRX STXBP5 TBC1D10B TOMM22 HSP90AB1 PXN TCOF1 C9orf78 RPLP2 MACF1 PGM1 TALDO1 RRP1B UHRF2 PALM NASP NCAPG AKAP8L XRN2 MICALL1 NUCLEOLIN RBM39 RPS6 CAP2 LEO1 TBC1D2B CSNK2B PABIR2 IGF2BP1 CCNL1 YJU2 EPS8L2 AKAP12 NFATC2IP CBX3 BAZ1B UBAP2L SFSWAP PPP1R7 RERE NEXN ENSA HDAC1 KRI1 POLR2A ACACA DKC1 CAP1 ANP32B PAXX MCM4 CFL1 PGRMC2 ATP2B1 HDLBP HSPH1 CEP131 HNRNPA1 MORC2 IWS1 THRAP3 SPTBN1 ZC3H4 ARL6IP4 POLR3C ADD3 PSIP1 SAMHD1 SNW1 PRRC2A SEPTIN9 GATAD2A MYH9 PDS5A ARHGAP5 TARS1 BANF1 SCARF2 FOXK1 WBP4 HDAC2 CLNS1A CDC42EP4 MYH10 AFAP1 SRRM1 THOC5 PPIG WIZ DDX23 RABL6 SRSF11 LARP7 YTHDC1 ZRANB2 PPP1R2B RPL14 RPTOR NUP214 RFC1 SMARCC2 HIRIP3 MRE11 NPM1 NOP56 CTR9 RALBP1 ZMYM4 PTPN14 PAK1 GCFC2 CCDC12 BCLAF1 UTP3 EIF4G1 RBM12 GTPBP1 SRSF7 U2SURP STT3B ACIN1 MEPCE CDC42EP1 KHDC4 CSTF3 BRCA1 AAK1 RBMXL1 OSBP TGOLN2 SRSF6 ATAD2 CHRAC1 CHAMP1 SF3B1 H1-5 CTTN SMN1 NOLC1 RABGAP1 EXOC1 ZYX PPIL4 DDX51 CPD H1-3 TRIO EHD2 FTH1 ALKBH5 MYO18A DAP WDR43 ITGA5 SF1 NUCKS1 STX4 SLC7A6OS NOC2L EIF3C SUMO1 PARVA SLC39A3 ERC1 DDX42 HNRNPU CCDC86 MARCKS ERBIN MYBBP1A RSF1 TP53BP1 ZNF185 DDX21 CD2BP2 GTF2I RNPS1 MATR3 DCBLD2 RB1 TRIM56 MDC1 PWP1 MYO9B ARK2N PNN PCYT1A DPYSL2 CIRSR SLTM PLEKHA7 CDK1 RPLP1 RRM2 SRRM2 LRRFIP1 TK1 HNRNPD THUMPD1 FNBP1 IGF2R RNF113A JPT1 RSRC2 HMGA2 EIF2S2 GBF1 AHNAK ABCF1 TRAM1 RTN4 MPHOSPH10 AFF4 RBM25 DDX46 PSMA3 SLC16A3 SEC31A PRP4K PPHLN1 NIBAN2 RBBP8 CTNND1 CLSPN TOR1AIP1 TCEAL3 GPATCH1 SCAF1 HNRNPC WDR75 HMGA1 HNRNPK H1-10 SAFB YAP1 OGFR WNK1 RCOR1 CUL4B TOP2A PRKAR2A ZC3HC1 GIGYF2 SEC61B LIMA1 RACGAP1 PUM2 SON TNS3 CDK12 MKI67 FAM177A1 PRPF38B EIF3G DNAJC21 NIPBL LARP4B EIF5B KIF23 TJP2 H2AX TRIM28 SF3A1 TOP2B STK10 UNG NFIC VPS4B TMSB4X TFPT PELP1 RIC8A SEC16A EDC4 SRSF1 SCAF11 H1-4 PML PHF2 CCDC6 CANX FGF18 PALM2AKAP2 PDAP1 ZC3H13 PTBP1 ESF1 TMX1 KDM1A ARHGAP12 CLIP1 EEF2K LIG1 TPI1 CBX8 MYL12A LSM14A SMARCC1 PGRMC1 CHD4 ACTB UTP18 SLC39A7 SSB EDC3 TTN DPYSL3 CHD2 CLASP2 WASHC2C DDX54 SACK1D MTA1 SNRNP70 EIF4B PAK2 RPRD1B STRN MAP4 SURF2 BOD1L1 EAF1 LARP1 PCM1 FLII JUND FAM193A RBM10 FKBP15 RASAL2 LMNA KLC2 MAP7D1 OGA EHBP1 PRPF31 WAPL PKN1 CAVIN2 ANLN INCENP SLC38A2 RRAGC MAPK1IP1L GTSE1 TNIK HDGF CCNK PCF11 NMT1 XRCC1 LBR TACC2 PTMA PCNP ZNF609 CARMIL1 PDCD5 MFAP1 MCM2 PPP2R5D POLA2 TCEA1 UBA1 ZC3H11A CDK13 NUFIP2 YBX1 CLASP1 SKIC2 MAP1A PRCC PDS5B CASC3 RANBP2 TP53 RSL1D1 KPNA3 ADD1 TMPO WDR44 MCM3 CNOT12 RABEP1 CTPS1 GORASP2 ADCY9 TJAP1 PTMS PPP6R3 MAP1B SMARCA5 PSMD2 TNFAIP2 NOP58 API5 TUBA1C GFPT1 CD44 RRBP1 LMNB1
Column: 13402_2022_719_MOESM2_ESM.xlsx-SupplementalryTable_S3-Unnamed_1
Caption: up-regulated and two proteins down-regulated with a five fold cut-off (Fig. 2A, Supplementary Table **S1**)  Supplementary file2 (XLSX 1068 KB)

Genes (1012): CAPN2 PCBP2 PNP SLC25A6 NQO1 GANAB ADH5 CRKL ECI2 TUBA1A COPS5 UBE2H TAF15 FDPS RPL3 AGK SUMO4 ANXA3 PSMC5 SPTBN1 UGDH MRPL12 NUDT2 NDUFB6 MTDH SDHA HSPH1 ANXA2 RPL8 MAP1LC3B ARHGEF18 RBMX RPL36 ANP32B DDX5 TRIM25 DDX21 U2AF2 SMAD3 HNRNPA1 RPL21 EIF3F ANXA7 ATP6V1E1 UPF1 RPS19 TXN U2AF1 SHMT2 RPS3A PRPS1 CDK1 ACTA1 COPS3 TXNL1 ACLY MDH1 CNTLN ARV1 ATP6V1C1 NAPA CS SPTAN1 AIFM1 VCL ILK FTSJ3 TMX1 PRDX4 ANPEP CMPK1 PDHA1 ANXA6 PTTG1IP RPL17 HM13 ACOX1 TUBA4A DPYSL3 PAICS ATP5MG HSPA4 AAMP C1QBP NSDHL ATG7 PFN2 LTA4H EIF2S1 SEC23B RFTN1 NDUFA12 ADK NDRG1 RDH11 CPNE3 CAPNS1 SCP2 ATP5F1D PPID CNDP2 AP2A1 COX5B SH3BGRL3 RPL34 RPS13 ESYT1 PA2G4 H1-2 PPP2R1A ITGB4 SERPINH1 FASN ARPC5 UBA6 HPRT1 DHX15 PSMD7 SAFB APEH SSB ADAR RPS10 SND1 ABHD10 CUL2 EIF4B VDAC2 CD151 NIFK HSPD1 ALMS1 S100A13 TRIM28 HADHA H2AC14 LMAN2 PCNA SLC25A5 TPD52 DLAT ALDH7A1 PHF3 PARK7 PGM5 NPM1 RPL9 SEC23A HNRNPH1 TFRC ATAD3A HK1 HMGN2 ALYREF EZR STIP1 MYDGF IDH3A TFAM ATP5PO SET EIF3E IAH1 MYL6 RPL10A PTMS PGM1 YARS1 NME1 PPP2CA PSMB7 RPLP0 CTSC AARS1 HSP90B1 VPS4A H2BC13 SRP9 NUDT21 MRPL41 TALDO1 ARG1 NAP1L1 NUDT5 HDGF TUBB4B CYB5A LMO7 ACP1 PGLS TARS1 EIF3A TUBA1B FAM162A ERP29 UQCRC2 CALM1 HSPE1 TUBB GCN1 GSTM1 PFN1 CCT2 PSMD1 G3BP1 CCT8 RBBP7 PPIF PRKACB CDH2 ABCE1 NENF UBE2A DUSP3 LMNB1 LARS1 TAGLN2 TWF2 TKT YWHAG ARPC1B CNOT12 XRN2 NUP62 ETFB RRBP1 DNAJC9 MSMP NEDD1 RAB1B H2AX RPL12 HNRNPK SRSF1 DYNC1LI2 RPL15 CD59 CAST ACTN1 ALDH3A2 GSTP1 CKAP4 S100P LGALS1 SNRPB2 TMEM109 ATXN2L RAN YWHAZ UBE2L3 STAU1 PPME1 ALDH1A3 CRIP2 EIF6 HMGB2 MTHFD2 USP14 BCCIP CCT5 SON COPB2 ECH1 MAP4 TRMT10C RPN2 CSTB ACTR1A CNN3 VCP FABP4 HNRNPC VN1R5 COPG1 PHB1 RUVBL1 RPL26 ATP5PF VIM TGM2 DECR1 HMGA1 GAPDH ATAD3B GNB1 RNH1 RPL37 CAPZA1 VBP1 ANXA5 RAB1A PXN SUPT16H HSPA8 DDX3X RBM39 COX7A2 ELOB RPL5 GLO1 NCEH1 CAND1 SLC9A4 PLEC TRAPPC9 MCM3 GNB2 RPL6 EIF3I BCAP31 SYNCRIP CTSB YWHAB ASPH LSM5 ARHGAP44 HYOU1 H3C15 RANGAP1 CAPG HMCN1 CFL1 IMMT NACA CYP51A1 VTA1 ARL8B FHL2 GDI2 DDAH1 ACTB ETFA PCBP1 RHOA THOC2 SNRPC MDH2 PCMT1 STRAP RPS9 RIDA RPA1 TRIP12 RAB7A KLC1 SLC16A3 PGK1 PRPF31 MAP1B STMN1 MYG1 LDHA RALB CLTA ALDH9A1 SEPTIN7 TPD52L2 HMGA2 CBR1 CPVL TXNDC5 NMT1 AGR2 SNRPD2 SSBP1 RPS25 PSMD5 PTMA IMPDH2 RPL28 CACYBP MTHFD1 RPL27 LYRM4 GPI PSMA4 PSMD9 GART PBDC1 HNRNPH3 GOT1 FHL1 FLNA OLA1 PABPC1 SRP54 TNIK MAPRE1 DDX39B SFN SRP68 PHF5A EPPK1 RDX NT5C2 ECHS1 PAIP1 RPS8 EPHA2 GFPT1 PSMD10 DBN1 HNRNPAB RPS12 FUS EEF1E1 AK2 RPL18A TUBB4A ALDOA CNN2 RANBP1 TPI1 DPYSL2 RPS26 PGRMC2 NIT2 TXNRD1 CYB5R3 PABPC4 PRDX1 NDUFS3 SYDE1 PPIB PAK2 PUF60 GOT2 RAP1B PSMD2 EEF1D BTF3 FH GRPEL1 UBE2N FKBP2 KRT18 BOLA2 FXR1 AKR1A1 DNAJC8 SARNP AKR7L SEC61B PRPF3 ATP1A1 DNAH9 RPS14 TXN2 FLNC RPS21 SERPINB5 ESD RPL22 PRKAR1A ADGRG6 GTF2I UROD CHORDC1 XYLT1 PFDN2 CTSD DENR DSTN ACTN4 RPL32 RAB10 GSS RPN1 MYH9 SNRPN UBE2M LAMTOR1 S100A6 UQCRC1 ENO2 PPP1CA ATP5MC1 DNAJB11 SEC24C PSMA3 RPS27A ATP5IF1 ZRANB2 DKK1 RACK1 EEF1B2 GLRX MBNL2 H4C1 KIFC1 HSD17B10 SLTM TNPO1 MT1X GSN MTPN DDOST ATP5PB RPS2 CLIC1 GLRX3 NOP58 NES RHOC SERBP1 HSPA1B ACTR3 DNAJA1 RPS17 HINT1 H1-0 TPT1 AHCYL1 LMNA TMA7 DCTN5 NUDC RPL35 AIMP1 KTN1 SOD2 SNW1 JPT1 CCDC47 SF3B6 GSTK1 PSME1 NSF LDLR FEN1 CAPRIN1 UCHL5 NAXE UBE2O LIMA1 POP1 LMAN1 NARS1 ERGIC3 GSTO1 PDXK ZYX PPIL1 GNS SCFD1 ALDOC PFDN1 S100A11 CALD1 HNRNPF HNRNPA2B1 RPS16 VAMP3 FERMT2 RPL10 CFAP47 MGST3 SKP1 WDR82 PYGB EIF2S2 DPP3 LGALS3 EEF1A2 ZNF41 EEF1G ANP32E VARS1 COX6B1 CTSA CLTB IQGAP1 SOD1 CALR RPS23 CHMP1A UGP2 LCP1 CALU PDIA3 RAB3D EIF3C ARCN1 PSMD4 TM9SF2 GET3 ACAT1 BZW1 PLIN3 EPRS1 RPS24 CCT4 CD44 PCBP3 LETM1 SRP14 NSFL1C RPL23A TMEM230 PARP1 NT5E LSM7 APMAP DCTN2 ATP5F1B P4HB PRMT5 FSCN1 LDHB ETHE1 HNRNPD PDCD5 PFKM ATIC CAPZB RAB5A GPHN RAB11B RARS1 GFUS TRAP1 RPL18 RPS15A RPS7 RPL14 EIF3J SERPINB6 RPL31 SDHB IDH1 RPS18 RPS27L KIF5B ELOVL1 COX6C DEK PITPNB AFG3L2 FARSB TOP1 C19orf33 ERO1A SH3BGRL CORO1C EHD1 AHSA1 XRCC6 YBX1 SRI PPP1CB MYL12A DDT ATL3 COX4I1 COPB1 TPM3 PRPF40A VDAC1 MBD1 RPS4X LRRC59 XPO1 DYNLRB1 PRMT1 EFTUD2 RPLP2 RPL4 RPS6 UCHL3 FKBP3 HSF1 CSE1L COPA MANF CCT3 LRPPRC AP2M1 NAP1L4 H2AC6 FKBP10 STXBP3 RPS11 ADIRF TOMM40 DBI ANP32A PDCD6IP MICOS13 HNRNPM PDGFRB CBX3 PRDX5 H1-4 GMFB DLD ATP2A2 PSMD3 TMSB4X RPS29 CCT6A SPAG9 VAMP7 S100A10 NDRG3 IGF2BP3 GSTM3 HNRNPU ANXA11 RPL24 ARF4 ARF1 CBX5 ISG15 PSMB3 PSMA7 NONO HNRNPA3 TBCA HIBADH USP5 HSPB1 EDF1 PRDX2 PRDX6 EPS15L1 SLC25A3 PSMD11 PGD FLNB PSMB4 GDI1 TXNDC12 HP1BP3 P4HA1 NOP56 MTARC1 FDXR H2BC21 PHGDH SSR1 CARS1 EHD4 TMED10 RAB14 CLTC ENO1 ME1 PTGES3 RTRAF TMEM205 SQSTM1 IARS1 G6PD SF3A3 ATP5PD DNAJB1 PDHB GLOD4 WDR1 RPL19 RAD23B RPLP1 ALDH18A1 VAPA ARPP19 PFKL BROX MYOF IQCN PDIA4 ACADVL PEBP1 ATP5F1A PPA1 PSAP RPL13A AKAP12 PSMC2 EEF2 GRWD1 NUP210 RPL23 PRKDC PLS3 MT-CO2 RTN4 PRPF6 EIF2S3 VAT1 IDH2 ELAVL1 AP2B1 TFG RPS20 HMGN1 COXFA4 HSPA9 SNRNP70 NDUFB10 MIX23 LACTB2 SEC22B PKM UBA1 XRCC5 SMAD2 CLIC4 EIF4E RPL37A ERH CDC37 NUP54 PDIA6 NAMPT H2AC7 TCP1 PRKAR2A LRRC47 DST CYCS COX7C PSMA5 LAP3 TIMM44 CBX1 COTL1 CD47 PRDX3 PDLIM1 GSPT1 ELOC SFPQ ATP5F1C UBE2I PSME3 NPEPPS NASP RPL11 CSNK2B CSNK2A3 RPS3 PSMA1 GATD3 FABP5 RPL7A SRSF5 UGGT1 UBE2D2 PSMD13 EIF5A ST13 PGAM1 ELOVL5 RPL36A AHCY DYNC1H1 CYC1 DDAH2 PRKCSH SUCLG1 RPSA LASP1 SLC12A2 PSMA2 GCSH CDC42 ARHGDIA CCT7 RPL29 ADAM32 PRRC1 HPGD ARL6IP1 VAPB ACO2 ARPC2 ACSL3 NME2 PLOD1 SART1 DTYMK POLR2F TIMM13 MCM5 UBE2Z COX5A CMBL TUBA1C PDCD4 PFDN6 CAPN1 TMCO1 MCTS1 RAC1 ALCAM ITGA2 PSMC4 ANKRD35 ANXA1 RPL35A EIF3D CHMP5 HSP90AA1 CTTN PTBP1 SAR1A SEC13 NANS EIF1AX GLS PSMA6 RTCB IPO5 SUB1 PDCD6 MAT2A CYRIB EIF4G1 NUTF2 DDX17 DLST HNRNPR PFKP TUFM DNAH1 ILF3 SEPTIN9 KPNA2 EIF5 ASNS UBE2V2 OSTC PDAP1 CFL2 MTUS1 TNPO2 RPL7 CAP1 RUVBL2 HMGB3 NRP1 EIF2A UHRF2 SMCHD1 PSMC3 BIRC5 NUCLEOLIN ITGB1 GRN YWHAE CANX PGRMC1 INTS10 OPA1 HARS1 PSMB2 SNU13 CAMK2G PFDN5 ALDH1B1 KPNB1 BLVRA DDB1 PYGL RNPEP S100A4 ILF2 HMGB1 TLN1 MSN OAT ACTG1 SRSF3 TXNDC17 FADS2 MOB1A NANP CAD AHNAK TSN ACAT2 TOMM34 APOBEC3C RPS5 KHSRP HNRNPL HSPA5 PSMB1 PSMC6 EIF4A1 PPIA H2AZ2 KARS1 NRDC YWHAQ PCYOX1 DARS1 SEPTIN11 HSP90AB1 CCDC6 PSME2 TOMM70 SRSF7 CC2D1A H1-3 ATXN10 ATP5ME SLC25A24 CLPP TES LONP1 PEPD
Column: 13402_2022_719_MOESM2_ESM.xlsx-Supplementary_Table_S4-Unnamed_1
Caption: up-regulated and two proteins down-regulated with a five fold cut-off (Fig. 2A, Supplementary Table **S1**)  Supplementary file2 (XLSX 1068 KB)

Genes (519): SON PGK1 SACK1D R3HDM2 CNTLN MCRS1 HDGFL2 CRYBG3 DDX46 AAK1 ARFGEF2 RNPS1 KIAA1143 KPNA5 SLC20A1 AHNAK EPS8L2 CBLB EEF2 NIBAN2 INTS3 NSRP1 NUCKS1 SF1 CCNK ARHGEF18 F2RL1 NUFIP2 TARBP2 GTF2I BMI1 SRSF1 CNOT12 PRCC LMNA PAK2 EXOC1 STIM1 ANKRD26 TALDO1 SGPL1 F2R ERCC6 AKAP11 RBM4 HSP90AB1 CFL1 OTUD7B SRSF8 SLC4A7 WDHD1 PHLDB2 CERS2 SAFB VPS4B ESF1 HLA-C CDK12 RABGAP1 IQSEC1 EDC3 OSBP PDPK1 CTNND1 EIF3J STT3B ZYX UFL1 CBX8 MCM2 DYNC1LI2 DKC1 KMT2D RALGPS2 SF3B2 FKBP15 MYL12A MFAP1 HIVEP2 WDR48 JUND LYSMD3 CLASRP PRPF40A CCNL1 UBE2H CIRSR ZC3H18 PRKAA1 TCOF1 RIOK1 PRPF38B IPO5 CTTN BAZ1B CTR9 ARHGAP12 TRIP12 POLR3E NIPBL ACIN1 PAXBP1 PRP4K PCBP2 AKAP12 PA2G4 NFIC PRKCD PSMD2 MACF1 EAF1 HLA-A MATR3 SRSF11 EIF2S2 SSB DYNC1LI1 HSPH1 AKT1S1 CDK13 DNMT1 PDCD5 HDLBP AKAP8L ATP2B1 BRCA1 XRN2 CCDC86 ZC3H13 C2CD5 ARMCX3 MAVS CAAP1 TSC2 ALKBH5 RALGAPA2 AATF CAMSAP2 PPP1R2B KIF21A DDX23 CCDC6 CAP2 PRPF38A ZC3H14 ARHGAP29 NME2 PSMA3 TNS3 INF2 PALM GTF3C4 RRP1B DNTTIP2 MRE11 DDX51 TP53BP1 CLIP1 CCDC12 NOLC1 PNN TCEAL3 SLC38A2 PLEC LARP1 LMNB1 MYCBP2 MDC1 CBX3 HNRNPUL1 GBF1 SCAF11 PRRC2A ATN1 RAB11FIP5 TJAP1 UBE2O HIRIP3 WAPL RBM10 PPHLN1 INTS12 SRRT TP53 RAB8A PPIG GAPVD1 PALM2AKAP2 MAPT PTMA MARCKS MAPK1IP1L CDC42EP4 SLC9A1 LARP4B CCAR2 ZNF609 PPFIA1 ITSN2 DCBLD2 ADAR ZC3H8 EIF4G1 BANF1 NCAPG BUD13 FOXK1 DBI TMEM237 FLII CEP131 ZSWIM7 CARMIL1 LIMA1 WBP4 RSRC2 GIGYF2 MARCKSL1 DDX42 KRI1 THUMPD1 UBA1 PARVA RPLP1 WNK1 MVB12A USP24 ARHGDIA MCM3 RASAL2 RALBP1 PEA15 SRSF7 FTH1 RETREG2 SRSF6 HDAC2 LASP1 PGM1 NFATC2 PTPN13 ZDHHC5 ZNF571 YAP1 HNRNPA1 MPHOSPH10 DHCR7 MIA3 STRN SUCO TOMM22 SSR1 ADD1 GFPT1 PLEKHA7 UIMC1 RAD23B TFPT SCRIB TCEA1 ARHGAP5 SAMHD1 KLC1 SYNRG PRKAB1 RANBP3 SLC38A1 SRRM1 HSF1 SMARCC2 TPPP ILF3 YTHDC1 RFC1 PARD3 SSRP1 NMT1 CTPS1 ZC3HAV1 SNW1 CD2BP2 TJP2 MAP1S MAX SLC4A1AP PWP1 STXBP5 PRKAR1A TMEM230 AMPD2 ZC3H4 KTN1 TRIM3 SRRM2 DAP RICTOR CHRAC1 JPT1 RABL6 SLC16A3 NRDC MYBBP1A CNOT2 WDR44 SACK1H EEF2K PTBP1 RSL1D1 STX4 TRIM56 NEDD4L JUN ZNF185 SMC3 CHD4 MACROH2A1 RERE FAM131B H1-3 ZBTB21 BYSL OGFR CAMK2G RBM12 IWS1 USP20 PDS5A FAM177A1 SQSTM1 PHF2 RPRD1B EPRS1 GCFC2 PGRMC1 THRAP3 PLCL2 STK10 PDAP1 CDC37 RTN4 ARHGEF11 HNRNPK PRRC2C SPTBN1 IRS1 RNF113A TBC1D10B DNAJC5 FAM117B AGFG1 CANX SRPK1 LUZP1 CFL2 RBM39 RPLP2 MAP4K4 EDC4 ANP32B SFSWAP SZRD1 LAD1 SCAF4 PDS5B RPL14 GPATCH1 U2SURP DIS3L2 NOC2L H1-4 PRMT3 TACC1 HDGF UTP18 ATRX SLC39A3 TEX2 SF3A1 PRKAR2A ACLY MAP4 PGM3 HMGA1 LARP6 TBC1D9B KPNA3 EEF1D HNRNPD TUBA1C CHAMP1 USP16 RRBP1 MPHOSPH8 MYO18A MYO9B TARS1 GAB1 RB1 CASC3 DPYSL2 TXNDC9 SAP30 TK1 SIPA1L1 TOP2A EAPP AFAP1 UTP20 FNBP4 TPD52L2 VCPIP1 RIC8A GTF2F2 SMARCC1 KRT18 FOXA1 MTFR1 SRSF4 KLC2 USO1 PPP2R5D GOLGA4 MYH9 SEPTIN9 PXN TMPO CLASP2 PKP2 NEXN FNBP1 KDM1A PHRF1 PCYT1A ARAF TAGLN2 EIF4EBP1 PCF11 RNF213 TFIP11 YBX1 ARK2N ABCF1 ERRFI1 DPYSL3 DDX54 RBM12B TERF2IP RPTOR TMX1 ANKS1A EPB41L1 RALGAPA1 PCNP NCOR2 BCL9 ZMYM4 IGF2R GTPBP1 HNRNPU WTAP ERC1 NPM1 SLC7A6OS PRR12 PSIP1 GIT2 CEP170 PHF14 MAP1B LBR CLNS1A NOP56 LMO7 ENSA MCM6 RPS6 EIF3G TRAM1 HDAC1 RBM25 RSF1 GSE1 NES CDK1 HMGA2 TOR1AIP1 LRRFIP1 GORASP1 WDR43 LARP7 BCLAF1 RANBP2 PPP6R3 RBMXL1 KIF23 EIF4B UBAP2L TRIM28 EIF5B DLG5 TOP2B C9orf78 MED1 EHBP1 SCAF1 EPB41L3 SF3B1 ACACA SNIP1 BIN1 SMN1 DOCK6 TBX2 EEPD1 IGF2BP3 TP53BP2 CWC22 TRIM24 SMAP2
Column: 13402_2022_719_MOESM2_ESM.xlsx-Supplementary_Table_S6-Unnamed_1
Caption: up-regulated and two proteins down-regulated with a five fold cut-off (Fig. 2A, Supplementary Table **S1**)  Supplementary file2 (XLSX 1068 KB)

Paper: PMC9747870
